Paper: PMC2720193
Source: Rummagene, which extracts columns of genes from supplementary tables. Genes are given as human symbols even where the study used another organism, and not in the table's order.

Column: 6605172a.nxml--Unnamed_0
Caption: that were significantly differentially phosphorylated between primary and metastatic UM cell lines (Figure 2B, **Table 1**)  Tyrosine kinase substrates on the kinase array that were differentially phosphorylated between primary UM cell lines and metastatic cell linesCDK2FRKSRC8ENOGEFSPLCG1CD79APAXI
Genes (5): EFS CDK2 FRK CD79A PLCG1
